Paper: PMC4012171
Source: Rummagene, which extracts columns of genes from supplementary tables. Genes are given as human symbols even where the study used another organism, and not in the table's order.

Column: 1475-925X-13-54.nxml--Target
Caption: Myosin Heavy Chain (SM-MHC), Myocardin (Myocd), Megakaryoblastic Leukemia (translocation) 1 (MKL1) and Myocardin-like Protein **2**  Oligonucleotides primers used for RT-PCR, product size and cycles usedCalponinCD31CyclophilinGAPDHGATA4KDRMKL1MKL2MyocdSM-MHC
Genes (6): GAPDH, GATA4, KDR, MRTFA, MRTFB, PECAM1
